Paper: PMC12583524
Source: Rummagene, which extracts columns of genes from supplementary tables. Genes are given as human symbols even where the study used another organism, and not in the table's order.

Column: 41467_2025_64687_MOESM1_ESM.pdf-0-Unnamed_0; 41467_2025_64687_MOESM4_ESM.xlsx-Fig_1a-Unnamed_0
Genes (5): BBS9 CDK5RAP2 POLR3E POLR3F POLR3G
